Paper: PMC7519101
Source: Rummagene, which extracts columns of genes from supplementary tables. Genes are given as human symbols even where the study used another organism, and not in the table's order.

Column: 41598_2020_72810_MOESM7_ESM.docx-0-Unnamed_0
Caption: as genes showing cancer-related methylation. In the present study, we analyzed the relationship between IDH1/**2**  Supplementary file 7
Genes (9): SEZ6, TCF4, TNFRSF10C, SOCS3, CDH13, HS3ST2, CCNA1, SH3GL3, PENK

Column: 41598_2020_72810_MOESM7_ESM.docx-0-Unnamed_4
Caption: as genes showing cancer-related methylation. In the present study, we analyzed the relationship between IDH1/**2**  Supplementary file 7
Genes (14): TM6SF1, GRIN2B, CCND2, PAX5, CDH13, ASCL2, HOXA1, GALR2, KCNQ5, CPEB1, ADAMTSL3, RUNX3, SFRP1, BNC1
